Paper: PMC7076921
Source: Rummagene, which extracts columns of genes from supplementary tables. Genes are given as human symbols even where the study used another organism, and not in the table's order.

Column: 12883_2020_1684_MOESM1_ESM.docx-0-Gene
Caption: analysis with a targeted NGS panel, covering 40 genes associated with parkinsonism (supplementary Table **1**)  Additional file 1 Supplementary Table 1. The 40 candidate genes involved in PD and related neurodegenerative disorders that were used for targeted NGS in the study
Genes (37): APP, ATP13A2, ATP1A3, CHCHD2, CHMP2B, COQ2, DNAJC13, DNAJC6, FBXO7, FUS, GBA1, GCH1, GIGYF2, GRN, LRRK2, MAPT, NPC1, NPC2, OPTN, PANK2, PARK7, PINK1, PLA2G6, PRNP, PSEN1, PSEN2, SMPD1, SNCA, SOD1, SYNJ1, TAF1, TARDBP, TREM2, TYROBP, UCHL1, VCP, VPS35
